Paper: PMC4595013
Source: Rummagene, which extracts columns of genes from supplementary tables. Genes are given as human symbols even where the study used another organism, and not in the table's order.

Column: pgen.1005554.s015.xlsx-1-Unnamed_2
Caption: of the data resulted in a subset of n = 2,323 significantly changing proteins (**S4 Table**)  Gene products with statistically significant changes along the cell cycle, in at least one level of expression, Z-transformed (one-sample t-test, FDR<0.05).(XLSX)  Click here for additional data file
Genes (1740): AAAS AACS AAK1 AAMP AARS1 AASDHPPT ABCB7 ABCD3 ABCE1 ABCF1 ABCF2 ABCF3 ABHD10 ABRAXAS2 ACAA2 ACAD9 ACADVL ACAT1 ACBD3 ACOT9 ACOX1 ACP1 ACP2 ACSL3 ACTN4 ACTR1A ACTR1B ACTR2 ACTR3 ACTR8 ADAR ADH5 ADI1 ADK ADNP ADSL AFG2B AFG3L2 AGL AGPS AHCTF1 AHCY AHNAK AHNAK2 AHSA1 AIFM1 AIFM2 AIP AK1 AK2 AKAP1 AKAP12 AKAP13 AKAP8L AKAP9 AKR1B1 AKR1C3 ALDH18A1 ALDH1B1 ALDH7A1 ALDH9A1 ALDOC AMPD2 ANAPC1 ANAPC5 ANAPC7 ANKLE2 ANKRD17 ANKRD52 ANKZF1 ANLN ANP32A ANP32B ANP32E ANXA1 ANXA3 ANXA6 ANXA7 AP1B1 AP2S1 AP3B1 AP3D1 APEH APEX1 APEX2 API5 APOBEC3C APOL2 APOO APP APPL1 APRT ARAF ARF1 ARF6 ARFGEF2 ARFIP2 ARHGAP17 ARHGAP5 ARHGEF2 ARID5B ARIH1 ARL3 ARPC1B ARPC2 ARPC3 ASCC1 ASCC3 ASNS ATAD1 ATAD2 ATF7IP ATG3 ATL2 ATP1B1 ATP1B3 ATP2A2 ATP5IF1 ATP5MG ATP5MK ATP5PD ATP5PF ATP5PO ATP6AP2 ATP6V1A ATP6V1E1 ATP6V1G1 ATP6V1H ATP7A ATR ATRX ATXN10 ATXN2 AURKA AURKB AXL B2M B4GALT1 BAG2 BAG3 BAIAP2L1 BAZ1B BAZ2A BCAP31 BCAR1 BCL9L BCLAF1 BICD2 BIRC6 BLM BLMH BLVRA BMS1 BOD1L1 BPTF BRD8 BROX BST2 BUB1B BUB3 BUD23 BYSL C1QBP C1orf35 C9orf78 CAD CALCOCO2 CALD1 CALU CAMSAP1 CAND1 CANX CAP1 CAPN1 CAPN2 CAPN7 CAPZB CARD6 CARM1 CARMIL1 CARS1 CASC3 CASP7 CAST CAT CAVIN1 CAVIN3 CBR1 CBX3 CBX8 CC2D1A CCAR1 CCAR2 CCDC127 CCDC22 CCDC47 CCDC50 CCDC51 CCDC6 CCDC86 CCNA2 CCNK CCNT1 CCT3 CCT7 CD109 CD276 CD2AP CD44 CD47 CD55 CDC123 CDC20 CDC23 CDC27 CDC42BPB CDC42EP4 CDC5L CDC73 CDCA2 CDCA3 CDCA8 CDK2 CDK4 CDK6 CDK9 CDKN2AIP CDV3 CEBPZ CELF1 CENPF CEP170 CEP55 CHAF1B CHCHD3 CHD3 CHD4 CHEK1 CHERP CHKA CHML CHMP1B CHORDC1 CHTF8 CHTOP CIAO2B CIP2A CIT CKAP2 CKAP4 CKAP5 CLIC3 CLINT1 CLK3 CLPB CLSPN CLTB CLU CLUH CMBL CMTR1 CNN2 CNOT1 CNOT10 CNOT11 CNOT12 CNP CNPY2 COASY COBL COG4 COL5A1 COLGALT1 COMMD4 COPA COPB2 COPE COPS2 COPS4 COPS6 COPZ1 COTL1 COX4I1 COX5A COX5B COX7A2 COXFA4 CPA4 CPM CPNE1 CPNE8 CPS1 CPSF1 CPSF2 CPSF3 CPSF6 CPSF7 CPT1A CPT2 CPVL CREBBP CREG1 CRK CRTAP CRYZ CS CSE1L CSNK2A2 CSPG4 CSTF1 CSTF3 CTBP2 CTNNA1 CTNNAL1 CTNNB1 CTNNBL1 CTPS1 CTSC CTSZ CUL1 CUL2 CUL3 CUL4A CUL4B CYB5R1 CYB5R3 DAB2 DAB2IP DAG1 DAP3 DAPK3 DAXX DAZAP1 DBN1 DCAF13 DCAF7 DCAF8 DCTPP1 DDB1 DDI2 DDX1 DDX10 DDX17 DDX20 DDX21 DDX23 DDX24 DDX27 DDX28 DDX41 DDX42 DDX46 DDX51 DDX52 DDX54 DDX59 DDX6 DEK DEPDC7 DERA DHX15 DHX29 DHX30 DHX32 DHX34 DHX36 DHX38 DHX57 DHX8 DHX9 DIAPH1 DIAPH3 DIDO1 DIP2B DKC1 DLAT DLD DLG1 DLGAP5 DLST DMAP1 DNAAF5 DNAJA2 DNAJA3 DNAJB11 DNAJB12 DNAJB4 DNAJC11 DNAJC13 DNAJC2 DNAJC21 DNAJC7 DNASE2 DNM2 DNMT1 DNTTIP1 DNTTIP2 DPF2 DPM1 DPP9 DPYD DPYSL2 DRAP1 DRG1 DSG2 DSN1 DTL DTX3L DTYMK DUS3L DYNC1H1 DYNC1I2 DYNLL2 EBNA1BP2 ECE1 ECHDC1 ECHS1 ECT2 EDC3 EDC4 EDF1 EEA1 EED EEF1G EEF2 EFHD2 EGFR EHD1 EHD2 EHD4 EHMT1 EHMT2 EIF2A EIF2AK2 EIF2B1 EIF2B2 EIF2B5 EIF2D EIF2S1 EIF2S2 EIF3D EIF3F EIF3K EIF3M EIF4A1 EIF4B EIF4G3 EIF5B ELAC2 ELAVL1 ELMO2 ELOB ELOC ELP3 ELP6 EMC1 EMD EML3 ENAH ENG ENO1 ENO3 EP300 EPB41L2 EPHX1 EPRS1 EPS15 EPS8L2 ERH ERO1A ERP44 ESD ESPL1 ETF1 ETFA ETFB EXOC2 EXOC4 EXOSC2 EXOSC4 EXOSC7 EXOSC9 FAF1 FAF2 FAM111A FAM111B FAM120A FAM50A FANCD2 FANCI FAR1 FARSB FASN FASTKD4 FBL FBXL18 FBXO11 FBXO21 FBXO28 FDFT1 FDPS FEN1 FH FHOD1 FIBP FIP1L1 FKBP3 FKBP4 FKBP5 FKBP8 FLYWCH2 FNBP1 FNBP4 FOLR1 FPGS FSCN1 FTH1 FTO FTSJ3 FUCA2 FUS FXR1 FXR2 GAA GADD45GIP1 GAK GALE GALM GALNT2 GAPVD1 GART GATAD2A GATAD2B GBA1 GBF1 GCC2 GCLC GCLM GDA GDI1 GDI2 GEMIN4 GEMIN5 GET3 GFM1 GFM2 GFPT1 GFUS GGCT GGH GIT1 GLA GLE1 GLG1 GLS GMNN GNA11 GNAI1 GNAI3 GNE GNL2 GOLGA1 GOLGA2 GOLIM4 GOT2 GPD2 GPKOW GPRC5A GPS1 GPX1 GRB2 GRHPR GRIPAP1 GRN GRPEL1 GRSF1 GSDME GSE1 GSK3B GSTM3 GTF2B GTF2I GTF3C2 GTF3C3 GTF3C4 GTPBP1 GTPBP4 GTSE1 GUSB GYS1 H3C1 HACD3 HADHB HAT1 HAUS4 HAUS5 HBS1L HDAC1 HDAC2 HDGF HEATR5A HECTD1 HECTD3 HELLS HELZ HERC1 HERC2 HERC4 HERC5 HEXB HGS HINT1 HINT2 HIP1R HJURP HK1 HLTF HMCES HMG20B HMGCS1 HMGN3 HMGN5 HMMR HNRNPA0 HNRNPA3 HNRNPAB HNRNPH2 HP1BP3 HPD HPRT1 HPS5 HPS6 HSD17B10 HSDL2 HSP90AB1 HSPA14 HSPBP1 HSPD1 HSPH1 HTATIP2 HTATSF1 HTRA1 HTRA2 HUWE1 HYOU1 IARS2 ICAM1 ID3 IDE IDH3A IDH3B IDI1 IFIT1 IGF1R IGF2BP1 IGF2BP3 IGF2R IGHMBP2 ILF2 ILF3 INCENP INF2 INPPL1 INTS10 INTS11 INTS13 INTS3 INTS5 INTS6 INTS7 IPO4 IPO7 IPO8 IREB2 IRF2BP1 IRF2BP2 IRF3 IRS2 ITGA2 ITGA3 ITGA5 ITGA6 ITGAV ITPRID2 IVD JAK1 JMJD1C JPT1 JUNB JUP KANK2 KARS1 KDM1A KDM2A KDM4A KHDRBS1 KHSRP KIAA1671 KIF11 KIF14 KIF15 KIF18A KIF20A KIF21A KIF22 KIF23 KIF2C KIF4A KIFC1 KLF5 KNL1 KNSTRN KNTC1 KPNA1 KPNA2 KPNA3 KPNA4 KPNA6 KPNB1 KRR1 KRT17 KRT18 KTN1 KYNU L1CAM LACTB LAMB1 LAMB3 LAMC1 LAMP1 LANCL1 LARP1 LARP4 LARP4B LARS2 LAS1L LASP1 LCMT2 LETM1 LGALS1 LGALS3BP LIG1 LIG3 LIMCH1 LIN7C LMAN1 LMAN2 LMNA LMNB1 LNPEP LONP1 LPP LRBA LRIF1 LRPPRC LRRC47 LRRFIP2 LSG1 LSM12 LSS LTA4H LTN1 LUC7L LUC7L2 LUZP1 MACF1 MACROH2A1 MADD MAGED2 MAP1S MAP2K1 MAP7 MAPRE1 MARCKS MARCKSL1 MAT2A MBD4 MCAM MCCC2 MCL1 MCM2 MCM3AP MCM4 MCM5 MCM6 MCM7 MCTS1 MCU MDC1 MDN1 ME1 MED10 MED14 MEPCE MESD MET METTL3 MFAP1 MIB1 MID1 MIPEP MISP MKI67 MLEC MLH1 MMS19 MMUT MNAT1 MOCOS MON2 MORF4L1 MOV10 MRPL11 MRPL13 MRPL15 MRPL17 MRPL19 MRPL21 MRPL24 MRPL3 MRPL35 MRPL37 MRPL39 MRPL4 MRPL45 MRPL49 MRPS11 MRPS14 MRPS15 MRPS16 MRPS2 MRPS22 MRPS23 MRPS27 MRPS28 MRPS30 MRPS31 MRPS34 MRPS35 MRRF MSH2 MSH3 MSLN MTA2 MTA3 MTCH2 MTCL1 MTDH MTHFD1 MTHFD1L MTHFD2 MTMR2 MTMR6 MTOR MTREX MTRR MTX1 MVP MYBBP1A MYH9 MYO1C MYO1E MYO1G MYO6 MYOF MYPN NAA10 NAA35 NAE1 NAGK NAP1L4 NAPRT NARS1 NASP NAT10 NAXE NBAS NCAPD2 NCAPD3 NCAPG NCAPH NCBP1 NCDN NCEH1 NCKAP1 NCLN NCOA3 NCOR1 NCOR2 NCSTN NDRG3 NDUFA11 NDUFA12 NDUFA8 NDUFA9 NDUFAB1 NDUFAF2 NDUFB10 NDUFB11 NDUFB3 NDUFB4 NDUFB5 NDUFB8 NDUFB9 NDUFS1 NDUFS2 NDUFS5 NDUFS6 NDUFS8 NDUFV1 NDUFV2 NEDD4 NEDD8 NEK7 NEK9 NEO1 NF1 NFKB2 NFS1 NFX1 NGDN NGRN NHERF1 NHP2 NHS NIFK NIPBL NLN NMD3 NMT1 NNMT NNT NOB1 NOC2L NOL10 NOL6 NOL9 NOLC1 NONO NOP16 NOP2 NOP56 NOP58 NPC1 NPEPPS NPLOC4 NQO1 NR3C1 NRDC NSD2 NSF NSFL1C NSMCE3 NT5C2 NT5DC1 NUCB1 NUDT4 NUDT5 NUFIP2 NUMBL NUP107 NUP133 NUP153 NUP155 NUP160 NUP188 NUP205 NUP210 NUP35 NUP37 NUP43 NUP85 NUP88 NUP93 NUP98 NUSAP1 NVL NXF1 OAS3 OAT ODF2 OFD1 OGA OGDH OGFOD1 OGFR OGT OLR1 OPA1 OSBP OSBPL10 OSBPL11 OSBPL5 OXA1L OXSR1 P4HA1 P4HB PABPC4 PABPN1 PACS1 PACSIN2 PACSIN3 PAFAH1B1 PAICS PANK3 PAPOLA PAPSS1 PAPSS2 PARD3 PARN PARP14 PARP2 PAXBP1 PBRM1 PBX1 PCBP1 PCBP2 PCF11 PCLAF PCM1 PCMT1 PCNA PCNP PCNT PCYOX1 PDCD11 PDCD4 PDCD5 PDE3A PDHB PDHX PDIA4 PDIA5 PDIA6 PDLIM7 PDS5A PDS5B PDXDC1 PEPD PES1 PEX5 PFAS PFKL PFKM PFN1 PGAM1 PGAM5 PGD PGLS PGM1 PGM2 PGP PGRMC1 PHB2 PHF6 PHLDA2 PICALM PIK3C3 PIP5K1A PIR PITPNM1 PKN1 PKN2 PLA2G4A PLBD2 PLD3 PLEC PLEK2 PLIN3 PLK1 PLOD1 PLRG1 PLS3 PLXNB2 PMM2 PMPCA PNN PNPT1 PODXL POFUT1 POGLUT2 POGZ POLA1 POLA2 POLD2 POLD3 POLR1A POLR1B POLR1C POLR2A POLR2B POLR2C POLR2E POLR2G POLR3A POLR3C POLRMT PPAN PPAT PPFIA1 PPHLN1 PPIF PPIL4 PPME1 PPP1CA PPP1R10 PPP1R12A PPP1R13L PPP1R7 PPP2R1A PPP2R5A PPP2R5D PPP2R5E PPP3CA PPP4R1 PPP4R2 PPP6C PPP6R1 PQBP1 PRC1 PRCP PRDX1 PRDX3 PREP PRIM1 PRKAA1 PRKAG1 PRKAR2A PRKCSH PRKDC PRKRA PRMT5 PRPF19 PRPF3 PRPF38A PRPF4 PRPF6 PRPS1 PRPS2 PRPSAP2 PRRC2A PRRC2B PRRC2C PRSS21 PSAP PSAT1 PSIP1 PSMA3 PSMA4 PSMA5 PSMA6 PSMB1 PSMB2 PSMB3 PSMB4 PSMB5 PSMB6 PSMB7 PSMC1 PSMC2 PSMC3 PSMC5 PSMD1 PSMD12 PSMD13 PSMD14 PSMD3 PSMD5 PSMD6 PSMD7 PSME1 PSME2 PSME4 PSMG2 PSPC1 PTBP1 PTCD3 PTGES2 PTGES3 PTGFRN PTGR1 PTPN1 PTPN11 PTPN23 PTPRJ PTRH2 PUM1 PUM3 PURB PUS7 PXN PYGB PYGL QKI QNG1 QRICH1 QSER1 QTRT1 RAB11FIP1 RAB14 RAB34 RAB3GAP1 RAB3GAP2 RAB7A RABGAP1 RABGEF1 RABL6 RACGAP1 RACK1 RAD21 RAD23A RAD51 RAE1 RALY RANBP6 RANGAP1 RARS1 RASAL2 RBBP4 RBBP6 RBBP7 RBM12B RBM14 RBM15 RBM17 RBM19 RBM22 RBM25 RBM28 RBM3 RBM42 RBM4B RBM5 RBM6 RBMXL1 RCC1L RCC2 RCL1 RCN2 RCOR1 RDX RECQL RELA REXO4 RFC1 RFC2 RFC3 RFC4 RFC5 RHEB RHOT2 RIC8A RICTOR RIF1 RIMKLB RIN1 RING1 RIOK1 RIOK2 RIPK1 RIPOR1 RLIM RMDN1 RNF20 RNF213 RNF40 RNPEP RO60 ROCK1 RPA1 RPA2 RPAP1 RPL11 RPL12 RPL15 RPL18 RPL21 RPL23 RPL23A RPL28 RPL32 RPL34 RPL36 RPL38 RPL5 RPL6 RPL7A RPL7L1 RPL8 RPL9 RPLP2 RPN1 RPS11 RPS13 RPS15 RPS16 RPS18 RPS20 RPS21 RPS27L RPS28 RPS3 RPS3A RPS4X RPS5 RPS6 RPS6KA4 RPS7 RPS9 RPTOR RPUSD3 RRBP1 RRM1 RRN3 RRP1 RRP12 RRP1B RRP36 RRP8 RRS1 RSBN1 RSBN1L RSF1 RSL1D1 RTCA RTN4 RTRAF RUFY1 RUVBL1 RUVBL2 S100A10 S100A13 S100A16 S100A4 S100P SACK1D SACK1H SAE1 SAFB SAMD9 SAMM50 SARS2 SART1 SBDS SBNO1 SCARB1 SCFD1 SCYL2 SDCBP SDF4 SDHA SDHB SEC16A SEC23A SEC23IP SEC24A SEC24B SEC61B SEH1L SEL1L SERBP1 SERPINB6 SETD3 SEZ6L2 SF1 SF3A1 SF3A3 SF3B1 SF3B3 SFN SFPQ SFXN1 SFXN3 SGTA SH2D4A SH3BP4 SH3GLB1 SH3GLB2 SH3KBP1 SHC1 SHCBP1 SHMT1 SHROOM3 SHTN1 SIN3A SKIC3 SKIC8 SKP1 SKP2 SLC16A1 SLC16A3 SLC1A5 SLC25A11 SLC25A12 SLC25A22 SLC25A24 SLC25A4 SLC25A5 SLC27A2 SLC27A4 SLC2A1 SLC30A1 SLC38A2 SLC38A5 SLC39A10 SLC44A2 SLC4A1AP SLC7A5 SLK SLTM SMARCA4 SMARCA5 SMARCB1 SMARCC1 SMARCC2 SMARCD1 SMARCE1 SMC3 SMC4 SMCHD1 SMG1 SMG8 SMN1 SMNDC1 SMS SMTN SMU1 SNAP29 SND1 SNRNP200 SNRPA SNRPA1 SNRPB2 SNRPD1 SNRPD2 SNTB2 SNU13 SNW1 SNX1 SNX2 SNX3 SNX9 SOAT1 SON SPAG5 SPAG9 SPART SPDL1 SPECC1 SPEN SPOUT1 SPRYD4 SPTAN1 SPTBN2 SPTLC1 SPTLC2 SREK1 SRGAP1 SRM SRP14 SRP54 SRPK1 SRPRA SRPRB SRRM1 SRRT SRSF10 SRSF9 SSBP1 SSR1 SSR4 SSRP1 SSX2IP STAM STAM2 STAMBP STARD7 STAT1 STAT3 STAT5B STAT6 STK10 STK38 STMN1 STOM STRAP STXBP3 SUCLG1 SUPT16H SUPT6H SUPV3L1 SURF2 SURF4 SURF6 SWAP70 SYNE1 SYNM SYNPO TACC3 TAF15 TAF6 TAGLN2 TALDO1 TAOK1 TAPBP TARBP2 TARS1 TARS2 TASOR2 TATDN1 TAX1BP1 TBC1D10B TBC1D13 TBC1D2 TBC1D4 TBCA TBCD TBK1 TBL1X TBL2 TBL3 TCAF1 TCEA1 TCERG1 TCP1 TDP2 TECR TELO2 TES TFAM TFB2M TFCP2 TFIP11 TFRC TGIF1 TGOLN2 THOC1 THOC2 THOP1 THUMPD3 TIA1 TIGAR TIMELESS TIMM50 TIMMDC1 TIMP1 TJAP1 TK1 TKFC TLN1 TMED4 TMED9 TMSB10 TNFAIP2 TNPO3 TNS4 TOM1L1 TOMM34 TOMM40 TOMM70 TOP1 TOP2A TOP2B TOP3B TOPBP1 TOR1AIP1 TOR1AIP2 TOR1B TP53BP1 TPD52L2 TPT1 TRAFD1 TRAP1 TRIM24 TRIM25 TRIM27 TRIM28 TRIM33 TRIO TRIP12 TRIP13 TRIR TRMT1 TRMT10C TRMT1L TRMT5 TRRAP TRUB2 TSFM TSG101 TSLIG3A TSLIG3B TSN TSR1 TST TTC1 TTC4 TTF2 TTK TTLL12 TTN TUBA4A TUBB3 TUBB6 TUBGCP2 TUBGCP3 TWF2 TXLNA TXLNG TXNDC17 TXNDC9 TXNIP TYMS TYSND1 U2AF2 U2SURP UACA UAP1 UBA2 UBA5 UBAP2 UBAP2L UBE2C UBE2K UBE2O UBE2S UBE2V2 UBE3A UBE3C UBQLN2 UBQLN4 UBR2 UBR5 UBTF UCHL5 UFL1 UGDH UGP2 UMPS UNC13D UNG UPF1 UPF2 UPF3B UQCR10 UQCRC1 UQCRC2 URB1 URB2 USP1 USP10 USP13 USP14 USP15 USP19 USP24 USP34 USP39 USP4 USP47 USP48 USP5 USP7 USP9X UTP14A UTP18 UTP20 UTP25 UTP4 UTP6 VAPA VAPB VARS1 VASP VCPIP1 VDAC1 VDAC2 VDAC3 VIRMA VPS13C VPS26A VPS45 VPS4B VPS51 VTA1 VTN WAPL WARS1 WASHC5 WBP11 WDHD1 WDR18 WDR45 WDR46 WDR5 WDR76 WDR77 WEE1 WIZ WNK1 WRAP53 WRNIP1 WTAP XPO1 XPO5 XPO6 XPOT XRCC5 XRN2 YARS1 YEATS2 YLPM1 YRDC YTHDC1 YTHDC2 YTHDF2 YWHAQ YWHAZ YY1 ZC3H15 ZC3H4 ZC3H7A ZC3HAV1 ZFC3H1 ZFR ZFYVE16 ZMPSTE24 ZMYM4 ZNF207 ZNF281 ZNF326 ZNF598 ZNF622 ZNFX1 ZPR1 ZRANB2 ZW10 ZWILCH ZWINT ZYX

Column: pgen.1005554.s014.xlsx-Increase_decrease-Unnamed_3
Caption: known mitotic functions e.g. cyclins, mitotic kinases, kinesins, spindle assembly and chromosome segregation proteins (**S3 Table**)  Gene products whose levels increase (Z-score > 2).(XLSX)  Click here for additional data file
Genes (73): ANKZF1 ANLN ATF7IP AURKA AURKB BAG3 BAZ1B BRD8 BUB1B CAVIN3 CDC20 CDCA2 CDCA3 CDCA8 CENPF CEP55 CHKA CIT CKAP2 CKAP5 COL7A1 DDX10 DIAPH3 DLGAP5 DRAP1 EPS8L2 ESPL1 GSDME GTSE1 HJURP HMMR IDE INCENP KIF11 KIF14 KIF15 KIF18A KIF20A KIF2C KIFC1 KNSTRN KPNA2 LRIF1 MAT2A MKI67 MTCL1 NOL10 NUSAP1 PCF11 PLK1 PPP1R10 PRC1 PRP4K RACGAP1 RBM14 RBM19 RCC2 RCOR1 SACK1D SFN SLC39A10 SMTN SPDL1 TACC3 TBC1D10B TOP2A TOP2B TRIO TTK UBE2C UBE2O UBE2S ZNFX1

Column: pgen.1005554.s017.xlsx-1-Unnamed_3
Caption: than statistical significance. Unsupervised hierarchical clustering of these filtered fold-change ratios (n = 832, **S6 Table**)  Cyclic gene products with a cutoff of > 1.5 fold change, across the cell cycle, in at least one level of expression, raw non-transformed values.(XLSX)  Click here for additional data file
Genes (820): AAAS AACS AARS1 ABCB7 ABCD1 ABCD3 ABCF1 ABCF2 ACACA ACLY ACSL3 ACTA2 ACTN1 ADD3 ADH5 ADI1 ADK ADSL AFG3L2 AGFG1 AGL AGO2 AHCYL1 AHNAK AHSA1 AIMP1 AIP AK1 AKAP13 AKR1A1 AKR1B1 AKR7A2 ALDH3B1 ALDOC ALPP ANKZF1 ANLN ANP32A ANP32B ANXA3 ANXA4 ANXA5 ANXA6 AP3B1 AP3D1 APEH APEX2 APOBEC3C APOO APRT ARF1 ARF3 ARHGAP5 ARHGEF1 ARHGEF2 ARID1A ARID5B ARL2 ARL6IP1 ASNS ASPH ASS1 ATAD1 ATAD2 ATIC ATP1A1 ATP1B1 ATP1B3 ATP2A2 ATP2B1 ATP2B4 ATP5PF ATP6V1D ATRX AURKA AURKB B2M B4GALT1 BAG3 BAIAP2 BASP1 BAX BAZ1B BCAP31 BCAR1 BCL9L BIRC6 BLVRA BLVRB BMS1 BRD3 BRD8 BSG BUB1B BUB3 C1orf35 C3 CAD CANX CAP1 CAPG CAPN1 CARMIL1 CARS1 CAVIN1 CBR1 CBX5 CCDC50 CCNA2 CCNB1 CCNB2 CCT4 CD2AP CD44 CD55 CDC20 CDC42BPB CDC42EP4 CDCA2 CDCA3 CDCA8 CDK1 CDK2 CDK5RAP2 CDK7 CDKN2AIP CEBPZ CENPF CEP55 CHAF1A CHAF1B CHCHD2 CHCHD3 CHD1L CHKA CHLSN CHML CHMP4A CHMP4B CHORDC1 CIAO2B CIT CKAP2 CKAP4 CKAP5 CKB CLIC3 CLSPN CMBL CMPK1 COASY COBL COL5A1 COPZ1 COQ8A COTL1 COX5A COXFA4 CPA4 CPM CPNE1 CPNE8 CPS1 CPSF6 CPT1A CREBBP CREG1 CSPG4 CSTF3 CTBP2 CTNNA1 CTPS1 CTSC CTTN CYB5R3 CYC1 DAG1 DAPK3 DBN1 DBNL DCAF1 DCAF8 DCTPP1 DCXR DDOST DDX21 DDX27 DEK DHFR DHX29 DHX57 DIAPH1 DIP2B DKC1 DLAT DLGAP5 DLST DMAP1 DNAJA3 DNAJB1 DNAJB4 DNAJC11 DNAJC13 DNAJC2 DNAJC9 DNMT1 DNTTIP2 DOCK5 DPM1 DPP3 DPYD DPYSL2 DSP DTL DUT EBNA1BP2 ECD ECE1 ECT2 EFHD2 EGFR EHD4 EHMT1 EIF2AK2 EIF2B5 EIF3D EIF3M EIF4A2 EIF4G3 EIF5B ELP3 ENG ENO3 EPHX1 ERO1A ESPL1 ESRP2 FAM111B FAM120A FANCI FASN FBXL18 FBXO11 FDPS FEN1 FKBP4 FLNB FNBP1 FNBP4 FPGS FSCN1 FTH1 FTSJ3 FUCA2 GADD45GIP1 GAK GALM GALNT2 GART GATAD2A GCLM GDA GDI1 GFPT1 GGCT GLA GLO1 GLOD4 GLS GMNN GNAI1 GNL1 GNL3 GNL3L GRWD1 GSDME GSK3B GSPT1 GSTM3 GSTO1 GTF2F1 GTF3C3 GTPBP1 GYS1 H1-4 H2AC18 H2BC3 H2BC9 H3C1 H4C1 HAT1 HCCS HDAC2 HEATR1 HECTD1 HELLS HERC4 HGS HINT1 HMGB1 HMGCS1 HMGN2 HMMR HNRNPA1 HNRNPC HNRNPDL HNRNPF HNRNPH1 HP1BP3 HPRT1 HSP90AA1 HSP90AB1 HSPA1A HSPA4 HSPB1 HSPD1 HSPE1 HTRA1 HUWE1 ICAM1 IDE IDH1 IGF2BP1 IGF2BP2 IGF2R INCENP INTS3 INTS4 IPO4 IRS2 ITGA2 ITGA5 ITGA6 IWS1 JUP KANK2 KHDRBS1 KIF11 KIF14 KIF20A KIF21A KIF22 KIF23 KIF2C KIF4A KIFC1 KLF5 KNL1 KNSTRN KPNA2 KPNA6 KRI1 KRT1 KRT18 KRT2 KYNU LAMB1 LAMP1 LANCL1 LARP1 LARP4B LAS1L LASP1 LETM1 LGALS3 LGTN LIG3 LITAF LMAN1 LMNB1 LMO7 LPCAT1 LTA4H LUC7L LUC7L2 LXN MAD2L1 MADD MAP1LC3B MAP4 MAP7 MARCKS MAT2A MCAM MCM3 MCM3AP MCM4 MCM5 MCM6 MDH1 MDN1 ME1 MEF2A MESD METTL13 MFAP1 MFN2 MID1 MKI67 MLKL MOCOS MOGS MOV10 MPRIP MRPL13 MRPL38 MRPL39 MRPL49 MRPS28 MRPS35 MRTO4 MSH6 MT-CO2 MTDH MTHFD1 MVP MYBBP1A MYH9 MYO18A MYPN NAA15 NAA25 NAA35 NACA NAGK NAGLU NASP NAT10 NCAPD2 NCAPG NCAPH NCBP1 NCBP3 NCDN NCEH1 NCKAP1 NCLN NCOA3 NCOR2 NDC80 NDRG1 NDUFA9 NDUFAF3 NDUFB11 NDUFB5 NDUFB8 NDUFS2 NDUFS4 NEK7 NEO1 NFKB1 NFKB2 NHERF1 NHP2 NIPBL NNT NOC2L NOL10 NOL6 NOL7 NOL8 NOLC1 NOP14 NOP2 NOTCH1 NPC1 NPEPPS NQO1 NR3C1 NRDC NUDT4 NUF2 NUP205 NUSAP1 NVL OAS3 OAT OGT OPA1 OTUB1 OXSR1 PACS1 PALLD PAPOLA PARP12 PARP14 PARP2 PAXBP1 PBK PBRM1 PCID2 PCLAF PCMT1 PCNA PDCD11 PDE3A PDHB PDIA5 PDIA6 PDLIM5 PDS5B PDXK PEBP1 PELP1 PEPD PFKL PFKP PGD PGK1 PGLS PGM1 PGP PGRMC1 PHGDH PIGS PIK3C2A PIP5K1A PIR PKM PLA2G4A PLIN3 PLK1 PLRG1 PLXNB2 PNN PODXL POFUT1 POLA1 POLA2 POLR1A POLR1E POLR2A POLR3B POR PPAN PPP1R10 PPP1R13L PPP2R5D PPP3CA PPP4R1 PPP6R1 PQBP1 PRC1 PRDX6 PREP PRIM1 PRKCI PRKDC PRMT5 PRP4K PRRC2B PRRC2C PRSS21 PSAT1 PSME1 PSPC1 PTBP1 PTCD3 PTGR1 PTPA PTPN1 PTPRF PTPRJ QSOX2 RAB14 RAB1B RABGAP1 RABGGTB RACGAP1 RBBP6 RBM12 RBM14 RBM19 RBM3 RBM39 RBM4B RBM6 RCC2 REXO4 RFC2 RFC4 RIC8A RIN1 RIOK1 RIOK2 RNF213 RNPS1 RO60 RPA2 RPL10 RPL14 RPL15 RPL17 RPL18 RPL19 RPL23 RPL28 RPL29 RPL3 RPL32 RPL34 RPL35 RPL36 RPL36A RPL7 RPS10 RPS15 RPS18 RPS4X RRBP1 RRM1 RRM2 RRP1 RRP1B RSBN1L RSF1 RTCA S100A10 S100A13 S100A4 S100P SACK1D SAFB2 SAMD9 SAMM50 SBNO1 SCAF8 SCARB1 SDF4 SEC16A SEC24A SEC61B SELENBP1 SEPTIN10 SEPTIN9 SERPINB1 SERPINB6 SERPINH1 SFN SFPQ SH3BGRL3 SH3BP4 SH3GLB1 SH3GLB2 SH3KBP1 SHCBP1 SHMT1 SHTN1 SIN3A SKIC3 SKP2 SLC16A1 SLC25A11 SLC25A13 SLC25A3 SLC25A4 SLC27A2 SLC2A1 SLC38A2 SLC38A5 SLC39A10 SLC44A2 SLK SMARCA4 SMC1A SMG1 SMG8 SMS SND1 SOD2 SPAG5 SPATS2L SPDL1 SPTAN1 SPTBN1 SPTBN2 SREK1 SRP72 SRPK1 SRPRB SRRM2 SRRT SRSF1 SRSF3 SRSF7 SSBP1 STAT3 STAT5B STIP1 STK10 STMN1 STOM STRBP STXBP1 SUB1 SULT1A1 SUMO2 SURF4 SYAP1 SYNE1 TACC3 TALDO1 TARBP2 TARDBP TBCB TBCD TBK1 TBL1X TCERG1 TECR TERF2IP TES TEX10 TFB2M TGIF1 TGM2 THOC1 TIA1 TIGAR TIMELESS TIMM23 TIMM44 TJP1 TK1 TKFC TKT TLN1 TM9SF3 TMF1 TMSB10 TMSB4X TMX1 TNFAIP2 TNS4 TOMM70 TOP2A TOP2B TOR1AIP2 TPI1 TPM1 TPX2 TRAFD1 TRIM16 TRIM28 TRIO TRIP6 TRRAP TSEN34 TSG101 TSN TSR1 TTC17 TTF2 TTI1 TTK TUBA4A TUBB TUBB2A TUBGCP3 TWF2 TXN TXNIP TXNRD1 TYMS TYSND1 U2SURP UAP1 UBA6 UBAP2 UBE2C UBE2O UBE2S UBE3C UBE4A UBR5 UBTF UNG UPF1 URB1 USP1 USP10 USP24 USP36 USP39 USP9X UTP14A UTP18 UTP20 UTP25 UTP4 UTP6 VASP VCL VPS13C VWA5A WARS1 WDR43 WDR44 WDR70 WDR76 WEE1 WNK1 XPOT XRN1 YARS1 YLPM1 YME1L1 YTHDC1 YTHDC2 YWHAH ZBED1 ZC3H11A ZC3HAV1 ZNF281 ZNF326 ZNF622 ZNFX1 ZWILCH ZWINT ZYX
